Paper: PMC12434048
Gene lists read by software from the paper's tables and supplementary files (Rummagene). Names were converted to human gene symbols, whatever the organism studied; row order is not kept.

Column: fgene-16-1617504.nxml-TABLE_3-Gene
Genes (22): ABCA1, ANKDD1B, APOA5, APOB, APOC1, BPTF, CELSR2, DOCK6, DOCK7, DPEP2, FADS1, GCKR, LDLR, LIPC, LPL, MLXIPL, PLA2G15, PLTP, RBKS, SIK3, USP1, ZPR1
